Paper: PMC12627382
Gene lists read by software from the paper's tables and supplementary files (Rummagene). Names were converted to human gene symbols, whatever the organism studied; row order is not kept.

Column: sj-docx-1-tam-10.1177_17588359251393090.docx-1-ACVR2A
Genes (19): AR AFF3 ARID2 BRAF CAMTA1 BRCA2 ATM AXIN1 ALK APC BCOR AMER1 ASXL2 ATR AKT1 ARID1A BRIP1 ARID1B BRCA1

Column: sj-docx-1-tam-10.1177_17588359251393090.docx-1-CASP8
Genes (19): ELF3 EIF1AX CDKN2A CIC CDK12 DOT1L CTNNB1 DNMT3B CSDE1 EGFR EP300 CDH1 CHD4 CTCF CHEK2 EPHA3 EPCAM DICER1 CREBBP

Column: sj-docx-1-tam-10.1177_17588359251393090.docx-1-EPHA5
Genes (19): FLT1 ERBB4 ERCC3 ESR1 FBXW7 GNA11 FOXA1 FH EPHA7 FGFR3 ERCC4 FAT1 GATA3 ERBB2 ERBB3 FHIT FAT4 FOXP1 FGFR2

Column: sj-docx-1-tam-10.1177_17588359251393090.docx-1-GNAS
Genes (19): IKZF1 IGF2 MAP2K1 IDH2 KMT2C KIT KDM6A INPP4B KMT2B GRIN2A KMT2A KNSTRN KRAS IDH1 KDR HRAS KEAP1 KMT2D LRP1B

Column: sj-docx-1-tam-10.1177_17588359251393090.docx-1-MAP2K4
Genes (19): NOTCH1 MAP3K1 MGA MTOR MEN1 MSH6 MDM2 NCOR1 MUTYH MLH1 MET NF1 NOTCH2 NCOR2 MED12 NFE2L2 NRAS MAX MSH2

Column: sj-docx-1-tam-10.1177_17588359251393090.docx-1-NRG1
Genes (19): PALB2 PBRM1 PIK3CD POLE PARP1 NTRK2 PRDM14 PIK3R1 PREX2 PIK3C2G PMS2 PDE4DIP POLD1 NTRK3 PDPK1 PDGFRA NSD1 PIK3CA NTRK1

Column: sj-docx-1-tam-10.1177_17588359251393090.docx-1-PRKD1
Genes (19): RHOA PTPRS SF3B1 RBM10 RARA RET RNF43 PTPN13 RASA1 RNF213 PTEN PTPRD PTCH1 SETD2 PTPRB ROS1 PTPRT RB1 RAB35

Column: sj-docx-1-tam-10.1177_17588359251393090.docx-1-SMAD4
Genes (13): TBX3 TCF7L2 VHL ZNF521 TSC1 STAT5A TRRAP ZFHX3 STK11 TP53 SMARCA4 TERT SOX9

Column: sj-docx-1-tam-10.1177_17588359251393090.docx-3-ACVR2A
Genes (6): AMER1 AKT1 ALK AR APC ARID1A

Column: sj-docx-1-tam-10.1177_17588359251393090.docx-3-ATM
Genes (6): BRAF BRCA2 CDH1 BRCA1 CDKN2A CTCF

Column: sj-docx-1-tam-10.1177_17588359251393090.docx-3-CTNNB1
Genes (6): ERBB2 ESR1 FBXW7 FGFR2 EGFR ERBB3

Column: sj-docx-1-tam-10.1177_17588359251393090.docx-3-GATA3
Genes (6): MAP3K1 KRAS LRP1B GNAS HRAS KEAP1

Column: sj-docx-1-tam-10.1177_17588359251393090.docx-3-MET
Genes (6): NOTCH1 NF1 NTRK3 NTRK1 NRAS NFE2L2

Column: sj-docx-1-tam-10.1177_17588359251393090.docx-3-PIK3CA
Genes (6): POLE PPP2R1A PTPRT ROS1 PTEN RB1

Column: sj-docx-1-tam-10.1177_17588359251393090.docx-3-SETD2
Genes (6): TCF7L2 TERT SOX9 STK11 SMAD4 SF3B1
